Paper: PMC13598307
Source: Rummagene, which extracts columns of genes from supplementary tables. Genes are given as human symbols even where the study used another organism, and not in the table's order.

Column: MOL2-9999-0-s001.docx-0-D3
Genes (31): ADAM19, ADAM8, ALG6, C4BPA, C5, C6, C8B, C8G, C9, CCL14, CDH3, CHST2, CLEC16A, CLU, CRP, CSGALNACT2, CXCL8, CXCR1, DSC3, DSCC1, EXTL1, F10, F11, F13B, F5, F9, FGB, FGG, FN1, FPR1, FUT8

Column: MOL2-9999-0-s001.docx-0-D3_1
Genes (31): GP9, ICAM3, IL1B, ITGA2, ITGA2B, ITGAD, ITGAM, ITGB2, ITGB3, ITGB6, KLKB1, KNG1, KRT23, KRT3, LBP, LOXL2, LOXL4, MAN1A2, MANBA, MMP1, MMP10, MMP3, MMP8, MMP9, P3H2, POMGNT1, PROC, PROS1, S100A12, S100A14, S100A8

Column: MOL2-9999-0-s001.docx-0-D3_2
Genes (14): S100A9, SAA2, SAA4, SELP, SERPINA3, SERPINF2, SERPING1, ST6GAL1, TFPI, TGFB2, THBS1, THBS2, TIMP3, UGT8

Column: MOL2-9999-0-s001.docx-0-D14
Genes (31): ANXA1, BRAF, C1QA, C1QB, C1QC, CD14, CD300LF, CD44, CD68, CDK1, CDK2, CDK4, CDK6, CDKN2B, CHI3L1, CLU, FMOD, GPNMB, HMOX1, HTRA1, IKZF3, IL1RN, LGALS3, LGALS3BP, NDRG1, PDCD11, PIK3CD, TGFB2, TGFBI, TGFBR1, VCAN

Column: MOL2-9999-0-s001.docx-0-D14_1
Genes (31): ADAM8, ANGPTL2, BARD1, BMP1, CDK12, CEP55, EMP1, EPHB3, FN1, HIF1A, IGF1R, IGF2BP1, IGF2BP3, JADE3, JAG1, KLF5, LOX, LOXL2, MMP1, MMP12, MMP2, MMP9, P3H2, RASSF6, SRPX, SRPX2, THBS2, THBS3, THBS4, TIMP1, TIMP3

Column: MOL2-9999-0-s001.docx-0-D14_2
Genes (30): ABI3BP, ANXA1, ANXA8, ARFGEF3, BACH1, BSG, CAMP, CUL9, GINS3, HAUS2, HAUS3, IGF1R, IL1RN, ITGA2, ITGA6, LGALS3, NR4A2, PDLIM4, PLD2, PPP6R2, PROS1, RAB25, SACK1G, SELP, SLC2A1, SLC7A1, TP63, TRIM24, TRIM29, TSEN2

Column: MOL2-9999-0-s001.docx-0-sharing_proteins
Genes (17): ADAM8, ANXA1, CLU, FN1, IGF1R, IL1RN, ITGA2, LGALS3, LOXL2, MMP1, MMP9, P3H2, PROS1, SELP, TGFB2, THBS2, TIMP3

Column: MOL2-9999-0-s001.docx-5-Markers_Regulators
Genes (15): CD14, CD163, CD200, CD300LF, CD38, CD44, CD68, GPNMB, ITGAL, LGALS3, LGALS3BP, MSR1, STAT6, TGFBI, TGFBR1

Column: MOL2-9999-0-s001.docx-6-Gene_1
Genes (10): C3, CASP2, CDK2, GSTA4, HK1, HLA-DRA, LGALS3, MMP1, NCAM1, SPHK1

Column: MOL2-9999-0-s001.docx-6-Gene_2
Genes (10): C8A, CDK12, GPX1, GZMB, HLA-DRB1, MMP3, NOTCH1, PFKP, SERPINE1, TGFBI

Column: MOL2-9999-0-s001.docx-6-Gene_3
Genes (10): C9, CD300LF, IGSF6, MCM10, PKM, PRF1, PTGS2, RAB27B, SOD1, VIM

Column: MOL2-9999-0-s001.docx-6-Gene_4
Genes (10): ACOD1, CD200, CD3E, CD86, EGLN1, F5, FN1, PCNA, SDCBP, SLC2A1

Column: MOL2-9999-0-s001.docx-6-Gene_5
Genes (8): CKLF, F10, GPNMB, IGF1R, NRF1, SLC2A3, THBS3, TOP3A
